Paper: PMC10104815
Source: Rummagene, which extracts columns of genes from supplementary tables. Genes are given as human symbols even where the study used another organism, and not in the table's order.

Column: 41598_2023_Article_32753.nxml--Gene
Caption: these SNPs have a minimal probability to affect TF binding and/or DNase peak (Table **7**)  RegulomeDB results for SNPs within selected regionsDIO2PPARGGADD45ATBX21AKT3ATF3
Genes (6): PPARG, DIO2, GADD45A, TBX21, AKT3, ATF3
